Paper: PMC9739096
Gene lists read by software from the paper's tables and supplementary files (Rummagene). Names were converted to human gene symbols, whatever the organism studied; row order is not kept.

Column: ijerph-19-16070.pdf-0-Unnamed_0
Genes (8): ID1 C5 C7 C2 C3 C6 C4A RLN2
